Gene lists read by software from the paper's tables and supplementary files (Rummagene). Names were converted to human gene symbols, whatever the organism studied; row order is not kept.

Genes (66): CYBB IL17A PTAFR HPSE CRISPLD2 SIGLEC14 CLEC6A BST1 SIGLEC5 AKT2 SLC25A37 MAPK3 TLR2 CXCL8 LILRB2 CEACAM3 ENTPD4 TLR7 ATG7 ITGAM CSF3R TLR8 CTSG TLR4 FPR2 CPPED1 PADI4 DYSF CREB5 KCNJ15 MAPK1 CSF3 IL6 IRAK4 SELPLG MGAM PDE4B ITGB2 ELANE FCAR IL1B FCGR3B ALPL CD93 RIPK3 RIPK1 FPR1 CXCR1 MMP9 MTOR S100A12 PIK3CA DNASE1 KCNN3 TNF CXCR2 MPO TNFRSF10C TECPR2 SLC22A4 HMGB1 MME G0S2 SELP F3 CYP4F3
Column: Table_1.xlsx-Sheet1-AKT1
Caption: Additionally, a total of 69 NRGs were obtained from a previous study (17) ( **Supplementary Table S1**)  Click here for additional data file

Paper: PMC10151561
